Paper: PMC8149377
Source: Rummagene, which extracts columns of genes from supplementary tables. Genes are given as human symbols even where the study used another organism, and not in the table's order.

Column: mmc2.xlsx-Table_S3-Unnamed_3
Caption: germline variants and somatic mutations with TMB, respectively (false discovery rate [FDR] < 0.05; **Table S3**)  Table S3. The association of genomic alterations of DDR genes with tumor TMB and neoantigen load, related to Figure 2
Genes (16): ATM, ATR, BRCA1, BRCA2, BRIP1, CHEK2, ERCC2, FANCM, MLH1, MSH2, MSH3, MSH6, PALB2, PMS2, POLE, POLQ
